Gene lists read by software from the paper's tables and supplementary files (Rummagene). Names were converted to human gene symbols, whatever the organism studied; row order is not kept.

Genes (11): HDAC9 HDAC6 HDAC1 HDAC4 HDAC8 HDAC3 HDAC7 HDAC5 HDAC11 HDAC2 HDAC10
Column: cells-14-01337.nxml-Table_1-Protein

Paper: PMC12427918
